Paper: PMC8606904
Gene lists read by software from the paper's tables and supplementary files (Rummagene). Names were converted to human gene symbols, whatever the organism studied; row order is not kept.

Column: mmc2.xlsx-Sheet1-Table_S2_Genes_significantly_differentially_expressed_in_tumors_of_responders_compared_to_non-responders_Related_to_Figure_2
Caption: analysis with a contrast of response versus non-response yields 289 significantly differentially expressed genes (**Table S2**)  Table S2. Genes significantly differentially expressed in tumors of responders compared to non-responders, related to Figure 2
Genes (259): NUF2 DOK5 SCGN CXCL13 SKA1 PRR11 HPRT1 CDK1 FOXM1 LOXL4 DBF4B SLC35C1 PTBP2 RUMY1 CHRNA5 PRC1 CENPF GPR68 ERCC6L STIL WDHD1 TMC5 ZNF883 SPC24 KIF18A CD44 FANCI POLQ RACGAP1 TMEM237 SGO2 ZNF620 ACBD7 CENPI C5orf34 DTL OIP5 DMC1 BRCA1 TCF19 NDC80 SAA1 CDC25A TYMS HOXD10 CDH11 CCNB1 STMN1 CCL24 SPDEF RRM2 HJURP KIF14 ECT2 CST1 PTTG1 KIFC1 ASPM GCK SAA4 CDCA8 E2F7 DSN1 RFC3 RPA3 CFAP20DC CENPK TIGD7 CCNB2 GINS1 MAD2L1 HMGB2 PEG10 STRA6 CIT NCAPG CALHM2 ESPL1 CCL13 CHEK1 FOS MCM10 TMEM154 IL1RAPL1 KIF15 RNASEK RRM1 ATP10B DEPDC1 ANKRD45 DPEP1 TIMP1 SGO1 CDCA3 E2F8 CKAP2L ESM1 SIM1 RFC4 MELK TICRR PACSIN1 BUB1 KIF2C CDH15 NTS NEK2 BRIP1 ZNF367 TPX2 ESCO2 DYDC2 XRCC2 KIF11 FERMT1 FIGNL1 MROH2A PCLAF ZNF732 CDKN3 TTK RIBC2 CDC20 KNL1 DHFR REG3A KIF20A CLSPN CENPE GINS2 RADX AURKA ATAD5 CDCA5 CCNE2 CDCA2 IDNK CDC6 FAM111B FANCD2 CD1A KIF18B RAD51 ADAM12 MFNG TRPA1 AQP6 IL23R TRIP13 ST6GALNAC1 SASS6 ZWINT BUB1B OSCAR ADTRP H2BC21 HSPA6 VSIG1 UBE2T PARM1 PBK PAGE4 CYP26B1 LGI2 ITLN2 NXN HMMR POLD3 KCNJ3 POSTN MCM8 ORC1 COL23A1 MORN2 RSPO2 H1-1 NUSAP1 COL6A1 HES2 MSH2 CSRP2 EVPL DLGAP5 NEIL3 ANLN CEACAM21 HELLS CDC25C SAA2 SRPX2 FBLN2 CDCA7L FGF7 CHAF1B WDR76 GTSE1 ADAM19 IQCH IGFBP1 RBBP8 TROAP CD207 MYO1A MT1H TGM2 RUMY4 BARD1 CCNA2 BIRC5 FBXO43 TRIM45 NCAPG2 OTOG FAM161A BRCA2 CENPQ MCM7 CLDN19 ARL4D HHIPL2 SOCS3 GPSM2 MYBL2 EZH2 PLK4 LMNB1 CDC45 DENND6B FRAS1 RAD51AP1 CENPU SLC14A2 MKI67 CIP2A H2BC3 GAS2L3 GUCY2C TOP2A NCAPH TM4SF20 LBP PARPBP KIF4A EXO1 ARHGAP11A S100B CENPA HMOX1 APOA4 SKA3 GSTA4 DIAPH3 SPC25 MCM6 RAD54L SLC16A14 RUMY3 USH1C KIF23
